Paper: PMC10853999 (part 2 of 2)
Source: Rummagene, which extracts columns of genes from supplementary tables. Genes are given as human symbols even where the study used another organism, and not in the table's order.

Column: Table_3.xlsx-Cont_vs_24h_OATL4-Unnamed_1
Genes (1393): PSMD1, SLC39A3, BLK, S1PR1, CASQ1, ZWINT, ADAMTSL2, TTLL12, IFT56, RPS24, UBL4A, SH2D4B, TRMT61A, ARHGAP24, METAP1D, DOCK6, SMIM45, TST, GOSR2, SCN3B, ADAM11, ADRB2, SLC61A1, PPP1R1C, TM2D2, DCTPP1, ISG20L2, ZNF385C, H3C15, REP15, ATAD3C, PNPLA7, SPIRE2, KCNN1, GRIN2D, HAUS7, H2AC13, COG5, BCAP29, CCNG2, HMGN2, MSH5, GOLGA8A, ACOXL, BTNL9, H4C9, SLC19A3, SH3BGRL3, PPP1CA, FKRP, CYTH4, ZFR2, PDE2A, H3C2, TEX19, CFL1, LMNB1, ZC3H6, EMC6, GABARAPL1, DEFB1, MT-CYB, SMAP1, MAT2A, CXCR5, TNFRSF10C, ZNF8, RNF112, DNAJA1, COMMD4, FBXL18, TUBB4B, MED23, IFI30, GAL3ST1, GPATCH2L, TIE1, PSMC4, FITM2, KRTAP13-1, IRF9, AMN1, SLC44A2, DMAP1, BZW1, NR2E3, CCAR2, CARF, SLC19A1, THBS3, IBA57, SRPRB, ACAD9, HM13, PRMT5, CTBP2, ABCB8, HSPG2, TIGAR, ACOT1, AVEN, OIP5, GPS2, OR5H14, ZBED11, SWT1, LHPP, SLMAP, LHX2, GET3, MTERF3, HMGB3, DEF8, HYAL2, PCSK4, GNAL, SURF4, PCID2, SNF8, NXF1, H1-1, C19orf81, DPYD, H2BC12, CAVIN3, NCDN, MFSD2A, PTPN22, PRDX1, IFNAR1, C2CD2, MYMK, KCNH2, PPIAL4G, BSG, HSP90AA1, ELOF1, ESCO2, FUS, TSPAN6, NRIP1, WNT10B, MAPK8IP3, H3C3, UBE2J2, PHF14, H1-4, H2AX, RPL27A, DACH1, FRAS1, VMA12, AIMP2, TLCD1, MTMR11, CRIM1, SLC35D1, GCSAM, SPR, STARD9, SLC38A5, EXOSC4, SRSF3, OTOA, PMEL, API5, IFITM10, GHRL, SAPCD1, SYCE3, BRMS1, RHOG, GNB3, GXYLT1, G3BP1, CARS2, G6PC3, PPIL6, RANBP1, CFAP61, COLEC12, MROH1, PDSS1, RALGAPA2, FAM9B, N4BP2L1, YIF1A, MYLK, PECAM1, PTGR2, PLEK, H2AC15, POLA1, SH2D2A, WDR77, FCGBP, KRTAP13-4, TRMU, ALDH4A1, WRAP53, TMEM62, RUNX1, VSTM4, NPIPB4, FOXM1, KHSRP, PTPRN2, SEC61A1, MLF1, TNNI2, CYP4X1, CGN, PIWIL1, DOK3, PADI2, ITGAX, PABIR3, PDAP1, DDC, NR1H4, LOC728743, POTEA, MAP6D1, TMED9, CACFD1, GREB1, RCBTB2, POLE4, POLA2, BCAS2, CIB1, TNFRSF13C, SPRY2, C9orf72, CCDC124, HSBP1L1, CD2BP2, MCM9, SGSM2, SFPQ, HMCN2, DNAJB11, GINS4, GGCX, FHL2, FAM13A, TUBG2, ALYREF, CYB561D2, SLC22A23, ZMAT1, KLHL6, SAMSN1, LPAR6, CPT1C, FRA10AC1, ABCF2, CDC14B, SPATA6, IPO4, AZIN2, ENTHD1, SCAMP5, PSMD8, IFRD2, TUBA4A, POR, DISC1, EFEMP2, STAG1, LEFTY1, PSME3, NCLN, PTGER3, COL16A1, MGAT3, RPS6KB2, KPTN, NOP10, ARF3, DDX56, FBXO3, COLEC11, MLXIPL, MAGOH, RIMBP2, BCCIP, LCTL, CTAG1A, ABHD11, PPP5C, SLC35B1, SUPT3H, L3MBTL3, MST1, SHC4, PTPRR, C17orf100, MTG1, EDN2, NXPH3, CDNF, PFDN6, CA13, COL4A6, RUNX2, LUZP1, METTL25, ACCS, HIBCH, WDFY4, PGBD1, PAX2, PAIP2B, CD244, TTC21A, TRMT112, EPHB4, GSTA4, NDOR1, ETV4, MRPL41, MARCO, CSAG3, AKR1C1, H4C4, MAGOHB, ZNF511, SMN1, APOBEC3H, DLL1, MT-ND6, ADAT1, RDM1, PHC1, KDM7A, CLIC5, DCXR, MPDU1, CSF1R, H4C2, POLR3H, ATP2B4, ZFP36, PRKCZ, C1orf53, ADRA2B, TMEM71, ZPBP, CDCA7L, TRIM50, ATOSB, H4C8, PRXL2B, MANEAL, TRIM58, SMIM12, TTBK2, ZNF22, SFXN2, BCL2A1, CPA6, SLC3A1, ARRDC3, RRP1, GNAS, USP32, COL23A1, TRIP13, GAPVD1, H4C15, DBN1, ROBO1, METTL1, CREB3L4, SENP6, NRBP2, EIF4G2, AUP1, HDAC5, SEC13, UVSSA, FGFR2, DEPTOR, ZNF513, SYNE3, AMY1C, FBXO36, DAPK2, TCTN2, SEMA3B, KIRREL3, NOC2L, C1QTNF1, NDUFS3, SH3PXD2A, CCDC196, HYPK, TMEM201, UPB1, EPHA4, ECHDC1, TMBIM6, U2AF1, TPRG1, TIAL1, FAM229A, CCDC146, ANKRD28, CCDC88B, CYCS, THAP7, ZDHHC16, NEURL3, ITPKB, AGPS, STIMATE, NIPA2, ZFHX2, WLS, ZNF449, IGF2BP2, ZFP90, TAF15, CNTRL, ASF1B, H2AC20, RPP30, RAP1GAP, GBA3, WDR73, SIRT5, H2AC12, NCAPG, IGF1, WDR46, YIF1B, MRPL1, TOMM40, RPUSD1, PSMA4, SAPCD2, ETV5, H2BC11, SP9, ADGRB1, LMTK1, HYKK, TCF7, SPINK13, CSTF2, SNRPB, NDUFB2, CCNE2, FAM53C, SORCS2, H2BC5, MBOAT7, AP4S1, MON2, POU6F2, ATG7, NRN1L, ADAMTS13, ADRM1, NUDC, RPS26, RBM14, DNAJC9, CDK18, TTC34, DHX57, HNRNPAB, TRIM28, BCAR3, CHD5, DENND3, CDKN1C, ACTRT3, DNAJB1, NAA11, RGS5, PGAM5, SRA1, CLDN4, ZMYM2, EIF2B4, CEP85L, MSRB1, PJVK, ATPSCKMT, NLRP1, PLAU, POP4, IL18R1, ME3, NTNG2, PGLYRP4, LRRC32, PTPN14, SRRM2, TSEN34, CIMAP1B, H4C3, OR5H6, SLC23A3, DTYMK, FIG4, HMGN3, SPC25, ELFN2, ARSB, ACTA2, DBNL, ESS2, OSCAR, CD69, LETM1, HR, C1QTNF6, CDK4, EGR4, TMEM130, SAP25, OVOL1, FHIP2A, RPS6, EPHX1, STIP1, NOSIP, ENPP3, ADI1, MB, H2AC11, ZNF678, KLHL24, LRRC70, PLK3, BAIAP2L1, SF1, RNF175, FEN1, FNDC11, POMP, IL1RN, OTULIN, GATC, H2AC6, PYM1, ENTPD7, RORC, FABP5, KCNMA1, EOMES, C19orf47, PRPF4, TFPI, RAB35, PPT1, DDX46, PFN1, H3C7, SIRPB1, DOLK, ABHD16A, SEC14L4, G6PD, LAMTOR1, SKA3, SDF2L1, PDE4DIP, RASGEF1B, DNLZ, ATG16L2, EDEM3, SHISA3, PATL2, PSMA7, TUBB8, SAR1A, TRAF4, ANKRD12, H4C5, NOP16, IL9, PRUNE2, SOX13, PKD1, MEPCE, TIMM8B, KIF13A, SLC35F6, EVI2B, RRP12, RAB26, HS6ST3, RBM8A, CD37, SLC25A4, DHX9, TNXB, EGLN2, UBE2QL1, H2AZ1, NR5A2, MYBPC2, HGH1, ATP6V0E2, CAPN5, AGBL2, GSN, PRDX4, TUBB6, TRIM9, ATL1, GABRA6, FAM228B, ARPC4, SCG2, CCNA2, SLC26A5, PDP1, RPS19BP1, CYP1A2, TPSAB1, SPATA4, SLC31A1, OAS2, TUBB3, SLC7A5, RRM2, MAVS, APTX, HSPA14, ACYP2, PRRT2, CEP68, LUC7L3, ESRRB, TSHZ2, SLC16A8, DAPK3, CCDC191, LASP1NB, BDH1, FLVCR1, BCAP31, CCT6B, RASL10A, TEDC1, COL27A1, FMO4, NETO2, SLC2A6, IFT140, ABCC10, ENSA, H4C13, SARDH, HBP1, COX8C, NOL6, JPT1, PDIA3, WHRN, WFIKKN1, HYAL3, ATP6V0C, MESD, WTAP, ARPC5L, PTPRF, MAZ, SLC60A1, SMIM14, THEMIS, DIRAS1, PDZD2, FAR1, PIGW, TAX1BP3, SLC52A2, GPR155, NHLRC4, PABPC1L, PLOD1, ALOX5AP, H4C6, CDK2, STK32C, GNAQ, GNRH1, TMPRSS11B, ZNF862, HNRNPA2B1, AQP9, LAMA3, BAX, EXOSC3, PSMG1, KLHDC9, OGA, CRB3, SELL, WFDC5, MAP3K20, H1-3, PXMP4, DHCR24, TCP11L2, MAB21L2, LYZL4, EXOC4, KRT79, EGR3, ATG101, EGLN3, BCL11A, FES, B4GALNT1, MBD3, ATXN7L1, DCTN1, SAMD4A, MCM5, S100A14, EMG1, RRAS, ATP8A2, SECTM1, BIRC5, YPEL2, CMPK2, H3-3B, DHFR, SH2D3C, YPEL1, GGA1, MXI1, IL23A, ZNF865, PDE6H, TRIML2, TEDC2, TRAPPC2L, ZBTB26, CTPS1, EXOC3L4, ZNRD2, SVIP, GAK, NAPRT, DHRS2, PRPF31, DHX37, ALG1, GCNT3, TGM5, UMODL1, TMEM217, ADAM8, PKMYT1, KHK, HACD1, H4C16, DORIP1, CSAD, PGAM1, PHF20L1, TMEM237, DDX54, THOC6, HSPBP1, DSTNP4, SLC9B1, HSPE1, HESX1, EPOP, ACBD4, FSIP1, LCORL, H2BC18, ZBTB20, SERTAD1, CCDC197, SLC27A4, JPH4, ATAT1, JAZF1, DDRGK1, SLC22A1, NR1D1, FOXD4, EIF5A, SCARF2, LRRC59, ADGRV1, PRR22, CREBRF, CBX7, MAP7D2, TRMO, TMEM147, POLR2L, RNF25, KRT86, RHOBTB3, UQCRB, ASPNAT, H3C10, DYNC2I2, STMN1, NQO2, MCAT, UBIAD1, XCL1, HNF1B, PRDM1, MYL10, PNOC, H4C12, DMTN, POLR3B, POLR1G, KRT33B, CREBBP, NRGN, S100P, DST, H2AC17, AGPAT4, ENTPD1, MTHFS, MAGT1, PYROXD2, H1-2, ATG16L1, C19orf25, RPS6KA5, PAPOLA, TMEM208, CLN8, GSDMB, GPRIN1, ZMYND12, DDHD2, LRR1, CCDC136, OLFM3, NDUFAF6, GBP2, ANKRD42, TCP1, ODAD1, SLC25A35, DDX1, CPEB3, H2AC21, SHANK2, EFHD2, UBTF, SRCAP, AMT, NTMT1, FEZ1, CNNM2, ADISSP, BAIAP2L2, BMF, CRELD1, ASGR1, TRAPPC4, TFDP1, AHSA1, SLC2A13, CD59, NCF2, MTX3, KCTD17, ASS1, TMOD1, CFLAR, DNAI2, PPP1R15A, H3C8, SLC10A3, TNFRSF25, QRICH2, PPHLN1, CNST, ATAD3B, BMP7, SIRAL1, CDCA3, PIM1, DGCR8, ABLIM2, PAN2, ZNF711, CHD6, SAP30BP, RAB5IF, GRIA4, PEBP1, SH2D6, TRAPPC6A, PELI2, RBL1, PTHLH, ANAPC2, PAPSS2, PRKCH, ACSBG2, CARD9, CBFA2T2, GK, SELPLG, DUS1L, FGR, CAMK1D, ADAM15, H2AC14, MPV17L2, EPSTI1, NECTIN2, ALG6, PPM1N, SRCIN1, TSPAN2, MRPL20, PPIL2, TEX261, ACTL8, HNRNPC, TMEM8B, SPTB, CACNA2D1, TCEA2, SLC6A13, TRAPPC10, RPS20, SLC5A6, PRDM2, ADGRG1, TNFRSF9, LPAR1, TPPP, TMEM179B, FCGR2C, FOXR1, TUBA1C, TIMP1, RAPH1, MFNG, NCOA5, H3C13, INMT, MRM1, NQO1, ADAMTSL1, SLC38A12, WNT11, TFPT, CHAF1A, ZNF326, ERO1B, NOP2, MANSC4, MAP7D3, PROSER3, DNM3, GNLY, JMY, E2F4, GINS2, PLEKHA7, CYB5R5, RIPOR3, SLC1A3, HRAS, CCT5, NTF3, SPP1, EXD3, CCR10, TBC1D10C, ZNF341, NECAB1, USB1, SGCA, GRWD1, HDAC2, PITHD1, TCF7L2, CATSPER2, HUS1B, PSMC5, NCBP1, CACNA1G, TAGAP, ALDH16A1, SLC1A4, IKBIP, TNNC1, FANK1, PGGHG, CR2, NDUFAF8, IRAK2, GRID1, TVP23A, SOCS2, XRCC6, NTN5, CNPY2, NOP56, AFG2A, SACK1E, C1S, BTBD16, LRRC36, TEX14, PLCXD3, PRAM1, SIVA1, IL17C, L3MBTL1, ZNF585A, PARP8, VPS53, TRIM29, TIPIN, SERPINB8, IL11, SLC39A8, RASA4, RNLS, NEURL2, CENPI, EPB41, TIGD7, PPP1R3E, PLEKHG3, ROMO1, SH3BP2, HOXC9, EEF1AKMT1, SURF2, TUBB2A, SLC35A2, SMUG1, ATP6V0B, SRM, TMEM63C, C10orf143, CLEC3B, RNF144B, TOE1, CARD14, ZBTB24, PPIB, RABL2B, RIPOR2, ENY2, IL11RA, AFAP1L2, H2BC9, GABBR1, NKAIN2, POLR3K, TPM3, GCDH, TFAM, CYP3A7, BORCS8, TBC1D3C, PSMD9, TRAT1, AKR1C8, PPFIA4, GOLGA6C, FBXO10, ETF1, ATP9A, SYTL4, SEC24A, MCM10, FLAD1, ARMC7, KDM5B, TUBA1A, PSMC3, GPATCH4, DAB2IP, MED31, CDC37, GPLD1, DIDO1, KCNJ18, TLR5, CAV3, ADAMDEC1, GRIN2A, HSBP1, KPNA2, PRODH, SUPT4H1, CYBA, PFKFB2, FGF14, ZWILCH, RAMP1, SEC31B, RRP36, EIF1AD, ABTB3, RRP9, CLN6, KLHL25, TXLNB, EMC10, MCRIP1, FBP2, SLC5A11, FAIM, CDC6, H2BC3, FRY, SLC14A1, CAPN15, C1R, LAT2, VPS37D, KCNJ12, PLCL1, ATP4A, FAM81A, SGO1, CHUK, NCAPH2, GLYR1, ABTB1, TMED6, FAM222A, ABCG1, H3C4, COL6A1, AGO4, GBA1, HOXA4, GTF3C6, KLF6, TET2, DBNDD2, RASAL1, TRMT13, P4HB, NPEPPS, MAPK9, CUBN, COL13A1, PHB1, GTF2I, WDR4, LOC728392, EMP2, RNF103, CXCL8, TRPM6, C11orf24, BCL10, FJX1, LRP1, ODC1, NPTX1, ARHGAP42, RASGRP3, ZNFX1, HIPK2, RAD1, NDUFC2, EIF1AX, ASZ1, CCT6A, FRMD3, ADSL, ARGLU1, ATP6V0D1, SBK1, ARHGAP33, TK1, P3H2, IER3, ING3, REPS2, PA2G4, TSEN2, LMO7, SACK1B, NLRP3, ANKRD44, ANKRD36B, TSFM, COL18A1, KIF3C, ELAC1, ATRIP, BRICD5, TFDP2, THSD7A, MRPL15, TPD52L2, ZNF277, PITPNA, CSF2, BPTF, CENPO, CBLN3, FBN1, BCL7C, UPP1, SF3B4, MCRS1, GRPEL1, RASSF9, RFX3, HSPA8, LHFPL7, CENPN, MYO15B, CCDC106, KRTAP19-5, RASSF10, LILRA6, SPATA16, SLIT1, SRRT, RPS6KA4, TRAK2, GLYCTK, LRRC75B, CHRNA10, FGFBP3, TAMALIN, SPATA21, MYO7B, CCND3, MANF, PLIN5, CCNQ, DUS3L, SEH1L, PLPP6, CEP70, HNRNPD, HNRNPM, CPNE5, FREY1, ITGA10, ZNF420, FERMT1, ZBTB25, ERI1, DNAH6, FBXO32, EXO5, PSAPL1, ERCC6, DNAI4, TP53INP1, HLF, TBC1D3B, PPM1F, ELOB, PRPF19, RHCE, PLEKHA5, UMPS, POLI, TMEM51, EPB41L4A, SUN1, HIF1AN, EBNA1BP2, ZDHHC8, AMHR2, TIAM2, ZNF541, WDR33, ZMPSTE24, EVI2A, BATF3, YWHAB, ALOX15B, OSMR, TENM2, ZNF507, HS1BP3, CLSPN, SLC25A27, MAPKAPK3, PKM, ZDHHC3, DEPDC5, MAN1B1, ONECUT2, IGSF9B, THEM4, YPEL3, TTC4, MRTO4, CAPN12, COPE, H2BC21, BRWD1, SNRNP25, ZNF202, PIGZ, EYA3, NEK4, TRANK1, SENP7, DHDDS, NOXO1, RTN4RL1, GRM4, PVR, RIC8A, TNFRSF12A, AMZ1, TSPAN10, MICAL1, TCF7L1, ZNF584, ABCA12, TRMT5, COL15A1, APOE, SCAI, MYBL2, ICA1, HTR2B, PCNA, RBM4, LY96, GHITM, MCTP1, ZNF607, GABRB2, ANXA10, LRWD1, SMIM1, ADGRD1, CLDN14, LOXL2, L3MBTL2, ARHGEF10L, B3GALT4, RBM42, CDK2AP1, PSMD2, MYSM1, POP1, STOX1, SUSD4, POLR2F, CRIP2, UTS2, CAPS, MFSD12, TUBG1, NAA10, LMNTD2, C19orf53, AGMO, VSX2, ZXDC, H4C1, CPSF4, CALM1, FOSL1, TAGLN, SAXO4, COQ4, MIER2, AURKAIP1, CHAC2, CEP128, DHRS3, SRPRA, FBXW2, GTSE1, PLD1

Column: Table_3.xlsx-UP-Unnamed_1
Genes (695): PHF14, EMC6, SHISA3, TST, SURF4, HSBP1, G6PC3, MT-CYB, TOE1, CENPO, KPNA2, TMEM201, CYB561D2, C19orf53, PHB1, DDX1, NDUFS3, ETV4, NAA11, MFNG, G3BP1, FOXR1, POP1, SGO1, PRPF4, PLK3, RBM14, SLC10A3, ASF1B, BAX, SLC38A5, H1-1, TPD52L2, MANF, TUBA4A, BCL7C, NAPRT, POLR3H, MB, H2AC15, RAD1, SLC35D1, AIMP2, DHCR24, FAR1, ANKRD42, SPR, ETF1, MAPK9, EIF2B4, TM2D2, TPM3, CCT6A, H4C3, SRPRB, THBS3, HNRNPD, MYBL2, DTYMK, TIMM8B, NOP56, PGAM1, HYPK, POLR3K, AQP9, SIVA1, PSMA7, CENPI, EPHX1, NQO2, NDUFC2, SH3BGRL3, POLE4, LETM1, ALG1, CCNE2, VMA12, FLAD1, CSF2, KLHL25, EOMES, HNRNPM, GGCX, CCDC124, CDK4, SNRNP25, EEF1AKMT1, FRA10AC1, FBXO10, API5, MBOAT7, QRICH2, NDUFB2, AGPS, DDX54, ZNF8, ALDH16A1, SERPINB8, TFDP1, TUBG2, SH2D4B, ADAM15, EGR3, MRM1, H2AC12, CHAF1A, MCM5, MAZ, SLC27A4, H4C8, MTERF3, ALG6, ABHD16A, ZDHHC3, CD2BP2, NRIP1, ATG7, P4HB, TEX261, ELOF1, POP4, H4C9, NOL6, STIMATE, NDOR1, KHK, TUBA1A, PAPOLA, C1orf53, TEDC1, DAPK3, SEC13, SLC38A12, ING3, DDX46, ACAD9, H4C6, CTBP2, EMG1, FAIM, CDC6, H1-3, ADSL, H2AZ1, EGR4, COQ4, IFT56, TMBIM6, SH3BP2, H2AC6, DHRS2, ADAT1, WDR46, HMGN2, PYM1, POMP, RBM8A, PPIB, CLSPN, TCP1, PSMC5, EIF4G2, RRM2, SNF8, NIPA2, MCAT, TIGAR, IL18R1, EMC10, SEH1L, TUBB3, HDAC2, SRPRA, ATP6V0D1, STAG1, L3MBTL2, ATP6V0E2, ROMO1, ERI1, POLR2L, RAMP1, FAM81A, POR, OIP5, C19orf47, DCXR, RBL1, CHRNA10, TMEM217, SLC35A2, TRIM58, MAVS, GNAS, DYNC2I2, EIF1AX, TRAK2, SLC1A3, H4C15, SKA3, CARS2, LRRC59, DGCR8, SAP30BP, CNPY2, PGAM5, SLC1A4, APTX, TSEN34, ZNF513, SPC25, LAT2, TOMM40, TRMO, BCL2A1, FUS, ANXA10, TCTN2, PDSS1, H3C3, H2AC21, GPS2, SLC2A6, TAF15, EBNA1BP2, TRIM28, CYBA, EIF1AD, SLC31A1, PLOD1, GRIN2D, E2F4, POLR1G, EPOP, DHDDS, GXYLT1, FGFBP3, COL27A1, MED31, GOSR2, UQCRB, ECHDC1, GCDH, MPV17L2, NTMT1, LUZP1, NCAPH2, HMGB3, CREBBP, POLA1, RAB35, SLC35F6, CSTF2, PPP1CA, RPS19BP1, UBL4A, ABCF2, FITM2, BSG, THOC6, TMED9, IKBIP, HNRNPA2B1, SRM, PARP8, PPP5C, DEF8, SFPQ, IBA57, SLC25A4, SLC19A1, DHX9, UPP1, ZNRD2, ODC1, UBIAD1, PDAP1, COPE, AUP1, TRMU, POLA2, YIF1A, PPM1F, RBM42, FEN1, FABP5, IFRD2, RPS6KA4, AHSA1, LPAR1, FES, TRMT112, TTLL12, BCAS2, MESD, NRGN, CA13, TUBB6, NECTIN2, H3C15, NOP16, RPUSD1, TRIP13, ZNF326, TUBB2A, BIRC5, THAP7, ITGA10, CCND3, SRSF3, GET3, RCBTB2, ARPC4, H4C5, ATP6V0C, AFG2A, HIBCH, C11orf24, RRP9, OSMR, ESS2, ACTRT3, MRPL1, EXO5, MAPKAPK3, SLC52A2, ELAC1, IPO4, ACTA2, FOXD4, DNAJB1, VPS53, RRP12, PTGER3, WRAP53, ELOB, REP15, ABHD11, MIER2, ARSB, NUDC, PSMC3, SLC39A3, TNFRSF9, H3C7, CCNQ, H2BC9, STOX1, ALYREF, H2AX, MSRB1, YIF1B, NOC2L, GINS2, RASL10A, PRPF31, PSMC4, MAGOH, RAB5IF, TRMT61A, MPDU1, TUBB8, ACYP2, TLCD1, CCAR2, CYTH4, FBXL18, RPS20, WDR73, H4C4, SRRT, PITHD1, HRAS, TAMALIN, TSFM, MFSD12, RRP36, HSP90AA1, PRPF19, SRCAP, NDUFAF6, H2AC20, BATF3, GTSE1, TAX1BP3, TRMT5, POLR2F, H2AC13, FLVCR1, PRR22, ENY2, ZBED11, TMEM208, SDF2L1, SVIP, STIP1, HMGN3, H2BC3, H2BC11, MTHFS, CCNA2, SLC61A1, LRR1, HGH1, LCTL, MAP3K20, H3C10, SENP6, DUS3L, MAGOHB, TUBA1C, NCOA5, MAP6D1, SAR1A, MAGT1, TIPIN, TIMP1, NDUFAF8, KPTN, FBXW2, SAPCD2, CAVIN3, SNRPB, ACTL8, MTG1, CD59, THEM4, TFPT, MRPL15, H1-2, CDC37, LRWD1, UBE2J2, EFHD2, XRCC6, EGLN2, H4C13, UBTF, CHAC2, ISG20L2, LAMTOR1, GATC, CYB5R5, SMIM12, COMMD4, AP4S1, TSEN2, ANAPC2, CDCA3, CEP128, SLC39A8, GPRIN1, METAP1D, SRA1, SF3B4, METTL25, SEC61A1, CLN6, H2BC5, DNAJB11, WFIKKN1, TPRG1, BORCS8, DCTPP1, BRMS1, BCAP31, FAM222A, SACK1E, TRAF4, TTC4, HSPE1, ATAD3B, NOSIP, TMEM237, DOK3, ARMC7, DHX37, ATG101, ATG16L1, ATP6V0B, ADISSP, MCM9, NCAPG, G6PD, H3-3B, ASPNAT, GTF3C6, ADI1, FREY1, PSMD8, PRDX1, CPSF4, H1-4, DIRAS1, H4C2, DHFR, MCRS1, AVEN, RPL27A, HNRNPC, PSME3, DNAJA1, ESCO2, ADRM1, TFAM, H2BC18, NEK4, H4C12, USB1, RHOG, TNFRSF12A, NXF1, SPP1, ZMPSTE24, C10orf143, SFXN2, HSPA14, TMEM147, HSPBP1, PKM, H2AC14, WDR77, RANBP1, COL6A1, ZNF607, RRP1, RASSF10, CCT5, TSPAN10, EIF5A, PA2G4, ZWILCH, PKMYT1, H4C16, CD244, GHITM, CENPN, CALM1, H4C1, ATPSCKMT, TMEM62, C19orf25, IFI30, B4GALNT1, CPT1C, PSMA4, TEDC2, PPHLN1, MBD3, NQO1, ZDHHC16, MAT2A, ZNF511, KCTD17, SURF2, CARD9, GLYCTK, H2BC12, CTPS1, PITPNA, KHSRP, U2AF1, TUBB4B, CFLAR, BCAP29, TRAPPC10, PFN1, DBNL, CHUK, ARPC5L, FKRP, LMNB1, PFDN6, ABCB8, GPATCH4, PRMT5, FERMT1, SERTAD1, CYCS, GLYR1, KRTAP19-5, MRTO4, SIRAL1, PRDX4, ATRIP, SUPT4H1, FOXM1, SH2D2A, HUS1B, RNF25, SCAMP5, CXCR5, HIF1AN, FOSL1, H3C2, GRWD1, BRICD5, PSMD9, ZWINT, MFSD2A, MRPL20, ALDH4A1, NCBP1, DIDO1, PVR, NETO2, UMPS, PGBD1, TMEM179B, HSPA8, DNLZ, SMUG1, H2BC21, PSMD2, HYAL2, SLC35B1, CAPN15, TK1, PPT1, H2AC11, ENSA, HNRNPAB, MCRIP1, HAUS7, NAA10, ZNF202, DNAJC9, DDX56, RPP30, NCDN, CFL1, ZNFX1, DUS1L, ENTPD7, GBA1, IER3, PSMG1, NOP2, METTL1, AURKAIP1, PIGW, TRAPPC4, NCLN, H2AC17, SLC6A13, DOLK, RPS6KB2, ETV5, GINS4, H3C8, WDR4, NOP10, LOXL2, PSMD1, SOCS2, MANEAL, MEPCE, H3C4, SLC5A6, POLR3B, CIB1, PDIA3, PEBP1, HS1BP3, MRPL41, RIC8A, EXOSC3, MCM10, PRXL2B, EXOSC4, YWHAB, JPT1, BZW1, EPHA4, RPS26, BCCIP, H3C13, PCNA, CDK2, TRAPPC2L, HM13, TUBG1, P3H2, BDH1, GRPEL1, EMP2, HYAL3, ATAD3C, MAP7D3, IL9, ZXDC, SLC7A5, IFNAR1, DMAP1, CDK2AP1, FGF14

Column: Table_3.xlsx-DOWN-Unnamed_1
Genes (700): TIAL1, HR, ANKRD12, APOBEC3H, STARD9, TCF7, GGA1, ARHGEF10L, CEP85L, HYKK, KRT33B, ZMYND12, NR2E3, NXPH3, EPHB4, FAM228B, EXOC4, CLDN4, CBLN3, HSPG2, ITPKB, CFAP61, IFT140, ATP8A2, CEP70, BLK, HDAC5, TSPAN6, SLC22A23, WLS, CPNE5, TRANK1, RASA4, CAMK1D, IL1RN, COL18A1, ADAMTS13, ZNF584, ADAMTSL1, FBXO32, SLC16A8, VPS37D, FMO4, UMODL1, C17orf100, ADGRD1, FGFR2, SLC23A3, SPATA16, FAM229A, SAP25, AGPAT4, GSDMB, RDM1, EXD3, AMT, SENP7, S100P, CRELD1, IRAK2, FHL2, IL11RA, NPEPPS, GOLGA6C, GABRB2, CXCL8, IGF1, TBC1D3C, POTEA, CDCA7L, L3MBTL3, MXI1, WTAP, ESRRB, NEURL3, ADAM8, CAV3, DMTN, ZFR2, DDRGK1, REPS2, BTNL9, PLEK, USP32, PJVK, CCR10, TAGLN, ICA1, DAB2IP, CACNA2D1, COLEC12, PTPN22, CYB561D2, STK32C, RAP1GAP, NCF2, C1QTNF6, ZNF341, RRAS, GK, GNAL, DNAI4, PATL2, LRRC32, N4BP2L1, RUNX1, ZC3H6, RPS6KA5, HSBP1L1, TFPI, GREB1, AMN1, PMEL, NR5A2, KCNJ12, RNLS, PRAM1, CUBN, HBP1, RASAL1, ZMYM2, PTGR2, PRODH, FHIP2A, MTMR11, FAM53C, MGAT3, DAPK2, TIGD7, PLAU, AGMO, CLEC3B, KDM5B, FBXO3, GHRL, RPS24, SUN1, MYO15B, POU6F2, KLHDC9, PLIN5, SUSD4, ERO1B, PCSK4, SCG2, RHOBTB3, TENM2, NLRP1, MT-ND6, ADAMDEC1, NTN5, MANSC4, LMTK1, CCDC197, BMF, ASGR1, DNAI2, LCORL, SORCS2, EPB41, SLC60A1, SLIT1, TMEM51, GBP2, SELL, FEZ1, PPP1R1C, FRY, ZNF507, ENTHD1, TCEA2, CAPS, PRDM1, CHD6, ATL1, KCNH2, C1QTNF1, DBNDD2, COL13A1, PFKFB2, CRIP2, DOCK6, TRIM9, PELI2, TCF7L2, AMZ1, DDC, ENTPD1, LRRC70, RGS5, FBN1, DISC1, SCAI, TNFRSF10C, CPA6, LHX2, EXOC3L4, GAK, MYBPC2, MAP7D2, COL23A1, CR2, IGF2BP2, GRIA4, OR5H6, LEFTY1, KLF6, TRIML2, SH3PXD2A, KIF13A, SF1, SECTM1, KLHL6, MYLK, ARGLU1, ZNF585A, TNNC1, TMPRSS11B, ZBTB24, SOX13, CD37, PRRT2, CASQ1, PNOC, RIPOR2, CNNM2, NPIPB4, SYNE3, ENPP3, S100A14, SPINK13, COL15A1, PTPN14, ZBTB20, INMT, IGSF9B, WNT10B, YPEL3, TSPAN2, PLCXD3, OTULIN, RFX3, PSAPL1, DSTNP4, TMEM130, ARHGAP42, GPLD1, ZNF865, EVI2B, PAX2, ADAMTSL2, SHC4, LUC7L3, PLPP6, ZNF22, CCT6B, ATXN7L1, ATP9A, GRID1, HMCN2, OAS2, RNF112, THSD7A, ADGRB1, DHX57, CDNF, PPIL2, THBS3, DPYD, EFEMP2, PDP1, ZFP90, SH2D6, B3GALT4, HNF1B, PAIP2B, TNFRSF13C, PHC1, GRM4, L3MBTL1, PDE6H, CSAD, EPB41L4A, TMEM8B, SP9, OVOL1, GPATCH2L, UBE2QL1, BPTF, LY96, SEC31B, NLRP3, CARD14, CDKN1C, PRDM2, SCARF2, SLC5A11, SPATA21, CAPN5, CBX7, TXLNB, TIAM2, PTHLH, NRBP2, DST, IL17C, SPATA4, SLC44A2, CPEB3, ZPBP, ABLIM2, VSTM4, YPEL1, CLIC5, RTN4RL1, PLEKHG3, TBC1D10C, NPTX1, TRIM50, CARF, YPEL2, PXMP4, ATP4A, ROBO1, BMP7, COL4A6, KRT79, PLD1, TPSAB1, RALGAPA2, JPH4, FCGBP, C19orf81, DNM3, GTF2I, EDN2, ANKRD36B, KIRREL3, PDE4DIP, TRIM29, TGM5, FBP2, WFDC5, BCL11A, MLF1, DEPTOR, FBXO36, SYCE3, MED23, SUPT3H, FCGR2C, ASS1, ATP2B4, ATAT1, GPR155, AGBL2, LYZL4, BCL10, TNNI2, NEURL2, CACNA1G, EGLN3, GNRH1, ZMAT1, ARHGAP24, FAM9B, RAB26, SAPCD1, MCTP1, SLC25A35, SLC25A27, BAIAP2L2, TCP11L2, ACSBG2, SIRPB1, PIWIL1, LHPP, ALOX15B, PCID2, AZIN2, LRRC36, SGSM2, LOC728743, IFITM10, WDR33, RABL2B, CLN8, AKR1C8, ARHGAP33, LAMA3, ZBTB25, SELPLG, ERCC6, FRMD3, ME3, TLR5, GABRA6, FGR, DDHD2, FAM13A, ZNF541, SMAP1, RNF175, ANKRD44, SPIRE2, ADGRG1, PGLYRP4, PAPSS2, PRKCH, OTOA, SARDH, ADRA2B, GSTA4, HOXC9, CLDN14, PTPRR, SEC24A, ZBTB26, GNAQ, PPFIA4, SPATA6, TMED6, S1PR1, TSHZ2, SLC22A1, SLC3A1, OLFM3, SLC14A1, PIGZ, XCL1, DORIP1, ZDHHC8, PAN2, ONECUT2, DHRS3, SAMSN1, STMN1, DEFB1, CTAG1A, PADI2, TTC34, GNB3, TVP23A, KCNN1, CDK18, GNLY, CBFA2T2, KLHL24, ELFN2, HS6ST3, TRAT1, PPIAL4G, SPTB, JAZF1, TRAPPC6A, EPSTI1, FANK1, TAGAP, ASZ1, MAB21L2, TTC21A, RAPH1, LRRC75B, LMNTD2, PTPRN2, HTR2B, CYP1A2, TPPP, GCSAM, SH2D3C, SLC26A5, VSX2, NTF3, PHF20L1, ZNF862, CAPN12, OGA, SIRT5, MYSM1, ANKRD28, HOXA4, AFAP1L2, TMEM71, SMIM14, PECAM1, ZNF678, PABIR3, UTS2, TIE1, MYO7B, EVI2A, SCN3B, KIF3C, BRWD1, DACH1, RASSF9, BAIAP2L1, RHCE, C2CD2, UVSSA, MST1, AGO4, CCDC146, PPM1N, PDZD2, PLEKHA7, SMIM1, TBC1D3B, CNST, GABARAPL1, KCNJ18, ADGRV1, SHANK2, KRTAP13-4, KDM7A, TEX19, RPS6, HIPK2, PYROXD2, NTNG2, CCDC106, POLI, TCF7L1, WNT11, SGCA, SRRM2, NOXO1, MON2, GAL3ST1, TET2, DBN1, BTBD16, CREBRF, MAN1B1, CD69, SEC14L4, MLXIPL, MYL10, KCNMA1, PGGHG, COG5, ZNF449, RASGEF1B, SAMD4A, ABCC10, DENND3, CGN, LHFPL7, PNPLA7, TRPM6, TNXB, PIM1, GBA3, PTPRF, DNAH6, RUNX2, COX8C, SBK1, GSN, ADAM11, PRKCZ, EDEM3, COL16A1, NR1D1, CCDC88B, HLF, ACBD4, MTX3, LPAR6, PPIL6, SRCIN1, CIMAP1B, SACK1B, UPB1, IL11, CEP68, LRP1, MYMK, AKR1C1, WDFY4, CCDC136, CYP4X1, ZFHX2, FIG4, GABBR1, CATSPER2, ODAD1, ARRDC3, ACOXL, DCTN1, ITGAX, ZNF277, IRF9, JMY, OR5H14, FJX1, APOE, NHLRC4, SLC2A13, HESX1, CNTRL, RIMBP2, MICAL1, CCDC191, SMIM45, AMY1C, GAPVD1, FSIP1, DLL1, ZFP36, COLEC11, FRAS1, TP53INP1, ATG16L2, KRTAP13-1, GCNT3, SLMAP, SLC9B1, TEX14, TNFRSF25, IL23A, C1S, RORC, ZNF385C, ADRB2, RNF144B, PDE2A, GOLGA8A, CRIM1, CDC14B, LMO7, LILRA6, TRMT13, ACOT1, LASP1NB, TMEM63C, CSF1R, ABCG1, CMPK2, HACD1, THEMIS, CREB3L4, ALOX5AP, PRUNE2, MARCO, RBM4, SYTL4, TFDP2, FNDC11, PKD1, AMHR2, OSCAR, NKAIN2, PROSER3, SLC19A3, SPRY2, MAPK8IP3, PPP1R15A, CACFD1, GRIN2A, EYA3, CSAG3, RNF103, ACCS, KRT86, RASGRP3, SEMA3B, ABTB3, MSH5, PLCL1, ZNF420, MROH1, ABTB1, ZNF711, C1R, PPP1R3E, NECAB1, NRN1L, PLEKHA5, PABPC1L, CCNG2, CRB3, CYP3A7, ATOSB, SAXO4, DEPDC5, SMN1, WHRN, LOC728392, ABCA12, TMOD1, RIPOR3, BCAR3, SWT1, ARF3, C9orf72, NR1H4, CCDC196, TTBK2, CHD5
